Gene lists read by software from the paper's tables and supplementary files (Rummagene). Names were converted to human gene symbols, whatever the organism studied; row order is not kept.

Genes (13): IL23R, WDPCP, CR1, CNPPD1, TNKS, MS4A2, ELMO1, PTGR1, ESR1, CYBRD1, TLR10, LY6G6C, BAG6
Column: srep32513-s4.xls-Supplementary_Table_S5-Unnamed_5
Caption: Supplementary Dataset

Paper: PMC5007512 (part 3 of 3)
